Paper: PMC8476506
Gene lists read by software from the paper's tables and supplementary files (Rummagene). Names were converted to human gene symbols, whatever the organism studied; row order is not kept.

Column: 41416_2021_1484_MOESM2_ESM.xlsx-All_6_analysis-SYMBOL
Caption: transcripts were identified using all samples (54 downregulated in BCSCs, and—surprisingly—only 1 upregulated) and 1**3**  Table S3
Genes (36): ANGPT2, ARHGAP23, ARHGEF17, ATP2B4, BTNL9, CCDC80, COXFA4L2, DAB2IP, EDNRA, ENG, FLT1, FMNL3, GJA4, HBA1, HBA2, ITGA7, JAG2, LGI4, MALL, NLRC5, NOS3, NOTCH3, PDGFA, PODXL, PTP4A3, RASGRP3, ROBO4, RYR2, SHROOM4, SNTB1, STAB1, SYNPO, TBX2, TINAGL1, UTRN, VASH1

Column: 41416_2021_1484_MOESM2_ESM.xlsx-5_pairs_analysis-SYMBOL
Caption: transcripts were identified using all samples (54 downregulated in BCSCs, and—surprisingly—only 1 upregulated) and 1**3**  Table S3
Genes (85): ABCB1, ACTA2, ADGRF5, ANGPT2, AOC3, ARHGEF15, ARHGEF17, AVPR1A, BTNL9, CALCRL, CASQ2, CAVIN2, CCDC80, CDH5, CDH6, CLDN5, COX8A, COXFA4L2, CSPG4, DAB2IP, DCN, DOCK4, DOCK6, EDNRA, EMCN, ENG, ESAM, FABP4, FLT1, FMNL3, GFPT2, GIMAP8, GJA4, GJA5, HBA1, HBA2, HBB, IGFBP5, ITGA7, JAG2, KDR, LAMA5, LBH, LGI4, LMOD1, LUM, MALL, MCAM, MMRN2, NLRC5, NOS3, NOTCH1, NOTCH3, NOTCH4, NRIP2, PALD1, PALMD, PCDH12, PCDH17, PDGFA, PDGFRA, PLN, PLPP1, PODXL, PTP4A3, PTPN14, PXDN, RARRES2, RASGRP3, RCAN2, RGS5, ROBO4, RYR2, SFRP2, SHROOM4, SNTB1, SOX18, STAB1, SYNPO, TBX2, TIE1, TINAGL1, TNS3, UTRN, VASH1

Column: 41416_2021_Article_1484.nxml--Unnamed_0
Caption: 8 most up- and downregulated genes within BCSCs from both analyses are listed (Table **2**)  The most up- or downregulated genes in BCSCs compared to matched bulk cancer cellsGene2071053DCNLUMSFRP2LINC01279RARRES2GFPT2COX8A
Genes (11): ABCB1, ANGPT2, BTNL9, CDH6, COXFA4L2, GJA4, HBA1, HBA2, ITGA7, RGS5, ROBO4

Column: 41416_2021_Article_1484.nxml--Upregulated
Genes (7): CCDC80, COX8A, DCN, GFPT2, LUM, RARRES2, SFRP2
